Paper: PMC10203215
Gene lists read by software from the paper's tables and supplementary files (Rummagene). Names were converted to human gene symbols, whatever the organism studied; row order is not kept.

Column: 41467_2023_38679_MOESM4_ESM.xlsx-Supplementary_Figure_9-Supplementary_Figure_9_Cytotoxicity_of_different_formulations_in_TC-1_cells_and_HCT116_cells_by_MTT_assay; 41467_2023_38679_MOESM4_ESM.xlsx-Supplementary_Figure_9-Unnamed_5; 41467_2023_38679_MOESM4_ESM.xlsx-Supplementary_Figure_10-Supplementary_Figure_10_The_statistical_analysis_result_of_live_dead_cellular_staining_n_3; 41467_2023_38679_MOESM4_ESM.xlsx-Supplementary_Figure_14-Supplementary_Figure_14_The_infiltration_of_CD8_T_cells_in_tumor_of_mice_treated_with_different_agents_on_the_18th_day; 41467_2023_38679_MOESM4_ESM.xlsx-Supplementary_Figure_25-Supplementary_Figure_25_Relative_quantification_of_IFN-γ_CD8_T_cells_CD45_CD3_CD8_IFN-γ_in_tumor; and 4 more
Genes (5): GPANK1, C6orf47, PRB3, CLIC1, BAG6
